Paper: PMC6081411 (part 2 of 3)
Source: Rummagene, which extracts columns of genes from supplementary tables. Genes are given as human symbols even where the study used another organism, and not in the table's order.

Column: 41598_2018_29992_MOESM7_ESM.xlsx-cluster_1_CNA-Table_S6A_List_of_copy_number_alterations_CNAs_associated_with_tumors_from_SNF_cluster_1
Caption: due to CNVs in the tumors that constitute the three SNF clusters (Supplementary Table **S6**)  Table S6
Genes (884): A2ML1 AADACL2 AAMP AARS2 ABCA9 ABCG4 ABI1 ABL2 ABRAXAS1 ACKR3 ACSL3 ACTB ADGRA2 AFDN AFF1 AFF2 AFF3 AGO2 AHNAK2 AJUBA AK9 AKT1 AKT2 AKT3 ALK AMER1 ANKRD11 ANKRD12 APC APCDD1 APH1A AR ARAF ARFRP1 ARHGAP35 ARHGEF12 ARID1B ARID2 ARID5B ARNT ASH2L ASMTL ASPSCR1 ASXL1 ASXL2 ATIC ATM ATN1 ATP10A ATR AURKA AXIN1 AXIN2 AXL B2M B4GALT3 BABAM1 BACH1 BAP1 BARD1 BBC3 BCL10 BCL11A BCL2 BCL2L1 BCL2L11 BCL2L2 BCL3 BCL6 BCL7A BCL9 BCOR BCORL1 BCR BIRC2 BIRC3 BLM BLTP1 BLTP3B BMPR1A BRAF BRCA1 BRCA2 BRD3 BRD4 BRIP1 BRSK1 BTG1 BTG2 BTLA BUB1B CAD CALR CAMTA1 CANT1 CARD11 CARM1 CARS1 CASP8 CBFA2T3 CBFB CBL CBLB CBLC CCDC160 CCDC6 CCN6 CCNB1IP1 CCND1 CCND2 CCND3 CCNE1 CCNL1 CCNQ CCT6B CD22 CD274 CD276 CD36 CD58 CD70 CD74 CD79A CD79B CDC42 CDC50A CDC73 CDH1 CDH11 CDK12 CDK6 CDK8 CDKN1A CDKN1B CDKN2A CDKN2B CDKN2C CDX2 CEBPA CENPA CEP43 CHCHD7 CHD1 CHD2 CHD4 CHEK1 CHEK2 CHIC2 CIC CIITA CILK1 CKS1B CLP1 CLTC CLTCL1 CNBP CNRIP1 CNTRL COL11A1 COP1 COX6C CPS1 CRBN CREB1 CREB3L2 CREBBP CRKL CRLF2 CRTC1 CRTC3 CSDE1 CSF1R CSF3R CTCF CTLA4 CTNNA1 CUL3 CUL4A CUX1 CYLD CYSLTR2 D2HGDH DAXX DCHS1 DCUN1D1 DDR2 DDX10 DDX3X DDX5 DDX6 DEK DICER1 DIS3 DKC1 DKK1 DKK2 DKK3 DKK4 DMD DNAH12 DNAJB1 DNM2 DNMT1 DNMT3A DNMT3B DOCK2 DOT1L DROSHA DTX1 DUSP2 DUSP4 DUSP9 E2F3 EBF1 ECT2L EED EGFL7 EGFR EGR3 EIF1AX EIF2B1 EIF4A2 EIF4E EIF4EBP1 ELF3 ELF4 ELK4 ELL ELN ELOC ELP2 EML4 EMSY EP300 EPAS1 EPCAM EPHA10 EPHA2 EPHA3 EPHA4 EPHA6 EPHA7 EPHA8 EPHB1 EPHB2 EPHB3 EPHB4 EPHB6 EPPK1 EPS15 ERBB2 ERBB4 ERC1 ERCC2 ERCC3 ERCC4 ERCC5 ERF ERG ERRFI1 ESCO1 ESCO2 ESR1 ETS1 ETV1 ETV5 ETV6 EWSR1 EXOSC6 EXT1 EXT2 EZH1 EZH2 EZR FAF1 FANCA FANCC FANCD2 FANCE FANCI FANCL FANCM FAS FAT1 FAT3 FAT4 FBXO11 FBXO31 FBXW7 FCGR2B FCRL4 FEV FGF10 FGF12 FGF14 FGF19 FGF23 FGF3 FGF4 FGF6 FGF7 FGFR1 FGFR2 FGFR3 FGFR4 FH FHIT FIP1L1 FLI1 FLT1 FLT3 FLT4 FOXA1 FOXA2 FOXL2 FOXO1 FOXO3 FOXO4 FOXP1 FRS2 FSTL3 FUBP1 FYN FZD10 GADD45B GATA1 GATA2 GATA3 GLI3 GMPS GNA11 GNA12 GNA13 GNAS GOLGA5 GOLPH3 GOPC GPC3 GPHN GREM1 GRIN2A GSK3B GTSE1 H1-2 H1-3 H1-4 H2AC11 H2AC16 H2AC17 H2AC6 H2BC11 H2BC12 H2BC17 H2BC5 H3-3A H3-3B H3-4 H3-5 H3C1 H3C10 H3C11 H3C12 H3C13 H3C14 H3C2 H3C3 H3C4 H3C6 H3C7 H3C8 H4C9 HDAC2 HDAC4 HERPUD1 HEY1 HIF1A HIP1 HLF HMGA1 HNRNPA2B1 HOOK3 HOXA11 HOXA13 HOXA9 HRAS HSP90AA1 HSP90AB1 ICE1 ICOSLG ID3 IDH1 IDH2 IFNGR1 IGF1 IGF1R IGF2 IGFBP7 IKBKB IKBKE IKZF1 IKZF2 IKZF3 IL10 IL2 IL21R IL6ST IL7R INHA INHBA INPP4A INPP4B INPP5D INPPL1 INSR INSRR IRF4 IRF8 IRS1 IRS2 ITK JAK1 JAK2 JAK3 JARID2 JAZF1 KAT6A KAT6B KCNJ5 KDM2B KDM4C KDM5A KDM5C KDM6A KDR KDSR KEAP1 KIAA1549 KIF5B KIT KLF4 KLF6 KLHL6 KMT2A KMT2B KMT2C KMT5A KNL1 KNSTRN KRAS KTN1 LASP1 LATS1 LATS2 LCP1 LEF1 LFNG LGR6 LHFPL6 LIFR LMO1 LMO2 LPP LRIG3 LRP1B LRRK2 LYL1 LYN MAF MAFB MAGED1 MAGI2 MALT1 MAML2 MAP2K1 MAP2K2 MAP3K1 MAP3K13 MAP3K4 MAP3K7 MAP3K8 MAP4K4 MAPK1 MAPKAP1 MCL1 MDC1 MDM2 MDM4 MECOM MED12 MEF2A MEF2B MEF2C MET MGA MIB1 MITF MKI67 MLF1 MLH1 MLLT1 MLLT10 MLLT11 MLLT3 MLLT6 MLST8 MN1 MNX1 MPL MRE11 MRTFA MSH2 MSH3 MSH6 MSI2 MSN MST1 MST1R MTAP MTCP1 MTOR MUC1 MUTYH MYB MYC MYCL MYCN MYD88 MYH11 MYH9 MYO18A NBN NCKIPSD NCOA1 NCOA2 NCOA3 NCOA4 NCOR2 NCSTN NDRG1 NEFH NEGR1 NF1 NF2 NFE2L3 NFIB NFKB1 NFKBIA NIN NLRP3 NOD1 NONO NOTCH1 NOTCH2 NOTCH3 NOTCH4 NPM1 NRAS NSD1 NSD2 NSD3 NTHL1 NTRK1 NTRK2 NTRK3 NUF2 NUMA1 NUP93 NUP98 NUTM1 NUTM2A NUTM2B OBSCN OLIG2 OMD OTX2 P2RY8 PAFAH1B2 PAG1 PAK1 PAK5 PALB2 PARP1 PARP2 PARP4 PASK PATZ1 PAX3 PAX7 PAX8 PBRM1 PBX1 PCBP1 PCM1 PCSK7 PDCD1 PDCD1LG2 PDE4DIP PDGFB PDGFRA PDGFRB PDS5B PGR PHF6 PHLDA1 PHOX2B PICALM PIK3C2G PIK3CA PIK3CB PIK3CD PIK3CG PIK3R1 PIK3R2 PIK3R3 PIM1 PKM PLAG1 PLCG2 PLEC PLK2 PMAIP1 PML PMS1 PNRC1 POFUT1 POGLUT1 POLE POLQ POT1 POU2AF1 POU5F1 PPARG PPM1D PPP4R2 PPP6C PRCC PRDM1 PRDM14 PRDM16 PRDM2 PREX2 PRF1 PRKAA2 PRKAR1A PRKCI PRKDC PRKN PRRX1 PSIP1 PTCH1 PTEN PTK2 PTP4A1 PTPN2 PTPN22 PTPN6 PTPRD PTPRO PTPRS PTPRT RAC2 RAD21 RAD51 RAD51B RAD51C RAD51D RAD52 RAD54L RAF1 RALGDS RANBP17 RAP1GDS1 RARA RASA1 RASGEF1A RB1 RBM10 RBM15 RBMX RECQL RECQL4 REL RELN RET RHEB RHOA RHOH RICTOR RIT1 RMI2 RNF213 RNF43 ROR2 ROS1 RPA1 RPGR RPL11 RPL13 RPL15 RPL22 RPL35A RPL5 RPN1 RPS14 RPS19 RPS6KB1 RPS6KB2 RPTOR RRAGC RRAS2 RSPO2 RSPO3 RTEL1 RUNX1 RUNX1T1 RXRA RYBP S1PR2 SBDS SDC4 SDHA SDHAF2 SDHB SDHC SDHD SEMG1 SERP2 SESN1 SESN3 SET SF3B1 SGK1 SH2D1A SH3GL1 SHQ1 SIN3A SKP2 SLC34A2 SLC45A3 SMAD3 SMAD4 SMARCA1 SMARCA4 SMARCB1 SMC1A SMO SMYD3 SNAP25 SNED1 SNX29 SOCS1 SOCS3 SOS1 SOX10 SOX17 SOX2 SOX4 SOX9 SPECC1 SPEN SPRED1 SRC SRGAP3 SRSF2 SRSF3 SS18 SS18L1 SSX1 SSX2 SSX4 STAG1 STAG2 STAT3 STAT4 STAT5A STAT5B STK11 STK40 SUZ12 SYNE1 TAF1 TAF15 TAF1L TAL1 TAL2 TAP1 TAP2 TBK1 TBL1XR1 TBX3 TCEA1 TCF12 TCF3 TCL1A TEK TERT TET1 TET2 TET3 TFE3 TFEB TFG TFPT TFRC TGFBR2 THRAP3 TICAM1 TIPARP TLR4 TLX3 TMEM127 TMPRSS2 TNFAIP3 TNFAIP6 TNFRSF11A TNFRSF14 TNFRSF17 TNFSF9 TNKS TOP1 TOX TP53BP1 TP63 TPM3 TPM4 TPR TPRX1 TRAF2 TRAF5 TRAF7 TRIM24 TRIM27 TRIM33 TRIM7 TRIOBP TRIP11 TRRAP TSC2 TSHZ2 TSHZ3 TTL TUSC3 TYK2 TYMS U2AF1 U2AF2 UPF1 USP9X VEGFA VHL VTCN1 WAS WDCP WHR1 WNK1 WRN WT1 WWOX WWTR1 XBP1 XIAP XPC XPO1 XRCC2 YAP1 YES1 YWHAE YY1AP1 ZBTB16 ZFHX3 ZFP36L1 ZMYM2 ZMYM3 ZNF132 ZNF217 ZNF24 ZNF300 ZNF331 ZNF384 ZNF521 ZNF703 ZNF750 ZNF91 ZRSR2

Column: 41598_2018_29992_MOESM7_ESM.xlsx-cluster_2_CNA-Table_S6C_List_of_copy_number_alterations_CNAs_associated_with_tumors_from_SNF_cluster_2
Caption: due to CNVs in the tumors that constitute the three SNF clusters (Supplementary Table **S6**)  Table S6
Genes (550): AADACL2 AAMP AARS2 ABCA9 ABI1 ABL1 ABL2 ABRAXAS1 ACSL3 ACVR1 ADGRA2 AFDN AFF1 AFF2 AFF3 AGO2 AK9 AKAP9 AKT2 AKT3 ANKRD11 APCDD1 APH1A ARAF ARFRP1 ARHGAP35 ARHGEF12 ARID1B ARID2 ARID5B ARNT ASH2L ASMTL ASPSCR1 ASXL1 ATIC ATN1 ATP10A ATP1B4 AURKA AXIN1 AXIN2 AXL B4GALT3 BACH1 BARD1 BBC3 BCL10 BCL11A BCL2 BCL2L1 BCL3 BCL6 BCL9 BCORL1 BCR BLM BMPR1A BRAF BRCA1 BRD3 BRIP1 BRSK1 BTG1 BTG2 BTLA BUB1B CAMTA1 CANT1 CARM1 CARS1 CASP8 CBFA2T3 CBLB CBLC CCDC160 CCDC6 CCND2 CCND3 CCNE1 CCNL1 CCNQ CD274 CD79A CD79B CDC73 CDK6 CDK8 CDKN2A CDKN2B CDKN2C CDX2 CEP43 CHD2 CHEK2 CHN1 CHUK CIC CILK1 CKS1B CLTC CNTRL COP1 COX6C CPS1 CRBN CREB1 CREB3L1 CREBBP CRLF2 CRTC3 CSF3R CTLA4 CTNNA1 CTNNB1 CUL3 CUL4A CUL4B CYP17A1 DCHS1 DCUN1D1 DDB2 DDR2 DDX5 DEK DIS3 DKK4 DNMT3B DOT1L DROSHA DUSP4 DUSP9 E2F3 EBF1 ECT2L EGFR EGR3 EIF4A2 EIF4E EIF4EBP1 ELF3 ELF4 ELK4 ELN ELOC EML4 EPAS1 EPCAM EPHA10 EPHA2 EPHA3 EPHA4 EPHA5 EPHA6 EPHA7 EPHB3 EPHB6 EPPK1 EPS15 ERBB4 ERC1 ERCC2 ERCC5 ERF ERRFI1 ESCO2 ESR1 ETV5 EWSR1 EXT1 EXT2 EZH2 EZR FAF1 FANCA FANCC FANCI FANCL FANCM FAS FAT1 FBXO11 FBXO31 FCGR2B FCRL4 FEV FGF10 FGF12 FGF14 FGF23 FGF6 FGFR1 FH FHIT FLCN FLT1 FLT3 FLYWCH1 FNBP1 FOXA1 FOXO4 FOXP1 FUBP1 GADD45B GAS7 GATA1 GATA3 GID4 GMPS GNA11 GNA13 GNAS GOLPH3 GPC3 GPHN GREM1 GRM3 GSK3B GTSE1 H1-4 H2AC6 H2BC5 H3-3A H3-3B H3-4 H3-5 H3C13 H3C14 HDAC1 HEY1 HGF HIF1A HOXD11 HOXD13 HRAS HSP90AB1 ICOSLG IDH1 IDH2 IFNGR1 IGF1R IGF2 IKBKB IKBKE IKZF2 IL10 IL7R INHA INSRR IRF4 IRF8 IRS1 IRS2 JAK1 JAK2 JARID2 JUN KAT6A KAT6B KDM2B KDM4C KDM5A KDM5C KDM6A KDSR KIF5B KLF4 KLF6 KLHL6 KLK2 KMT2C KNSTRN KRAS KTN1 LASP1 LATS1 LCK LGR6 LIFR LMO1 LPP LRP1B LRRK2 MAFB MAGI2 MALT1 MAP2K4 MAP3K13 MAP3K4 MAP3K7 MAP3K8 MAPK8IP1 MAPKAP1 MAX MCL1 MDM4 MECOM MED12 MEF2A MET MITF MLF1 MLH1 MLLT10 MLLT11 MLLT3 MLST8 MN1 MPL MSH2 MSH6 MSI2 MTAP MTOR MUC1 MUTYH MYB MYC MYCL NBN NCOA1 NCOA2 NCOA3 NCOR1 NCOR2 NCSTN NDRG1 NEFH NEGR1 NF1 NF2 NFE2L2 NFE2L3 NFIB NFKB1 NFKB2 NFKBIA NIN NLRP3 NONO NOTCH2 NOTCH4 NR1H2 NR4A3 NSD3 NT5C2 NTHL1 NTRK1 NUF2 NUP214 NUP98 NUTM1 NUTM2A NUTM2B OBSCN OMD OTX2 P2RY8 PAG1 PAK3 PARP1 PARP4 PAX3 PBX1 PCM1 PDCD11 PDCD1LG2 PDE4DIP PDK1 PDPK1 PHF6 PIK3C3 PIK3CA PIK3CD PIK3CG PIK3R3 PLEC PLK2 PMAIP1 PMS1 PNRC1 POFUT1 POGLUT1 POLD1 POLQ POU5F1 PPARG PPM1D PPP2R1A PPP4R2 PPP6C PRCC PRDM14 PRDM16 PRDM2 PREX2 PRF1 PRKAA2 PRKAR1A PRKCI PRKD1 PRKDC PRKN PRRX1 PSIP1 PTCH1 PTEN PTK2 PTP4A1 PTPN6 PTPRD PTPRO PTPRT RAD21 RAD51B RAD51C RAD52 RAD54L RAF1 RALGDS RAP1GDS1 RBM10 RECQL RECQL4 REL RELN RICTOR RIT1 RNF213 RNF43 ROR2 RPL13 RPL22 RPL35A RPS19 RPS6KB1 RPTOR RRAGC RRAS RSPO2 RTEL1 RUNX1 RUNX1T1 RXRA RYBP SDC4 SDHA SDHB SDHC SEMG1 SESN1 SET SETBP1 SF3B1 SGK1 SH2D1A SHOC2 SHQ1 SKP2 SLC45A3 SLX4 SMAD2 SMAD4 SMARCA1 SMARCB1 SMC1A SMC3 SMYD3 SOCS3 SOS1 SOX2 SOX4 SOX9 SPECC1 SPEN SPRED1 SRGAP3 SRSF2 SS18L1 SSX1 SSX4 STAG2 STAT4 STK40 SUFU SYK SYNE1 TAF1 TAF1L TAL1 TAL2 TAP1 TAP2 TBK1 TBL1XR1 TCF12 TCF3 TERT TET2 TFE3 TFEB TFG TFPT TFRC TGFBR1 THRAP3 TIPARP TLR4 TLX1 TMPRSS2 TNFAIP3 TNFRSF11A TNFRSF14 TNKS TOP1 TOX TP63 TPM3 TPR TPRX1 TRAF3 TRAF5 TRAF7 TRRAP TSC1 TSC2 TSHR TSHZ2 TUSC3 U2AF2 VEGFA VTI1A WAS WDR90 WHR1 WIF1 WNK1 WRN WWTR1 XBP1 XIAP XPA XPO1 YY1AP1 ZMYM3 ZNF132 ZNF217 ZNF331 ZNF703 ZNF750

Column: 41598_2018_29992_MOESM7_ESM.xlsx-cluster_2_mutations-Table_S6D_List_of_mutations_associated_with_tumors_from_SNF_cluster_2
Caption: due to CNVs in the tumors that constitute the three SNF clusters (Supplementary Table **S6**)  Table S6
Genes (2208): A2ML1 AADACL4 AAK1 AARS1 AASDH AASDHPPT ABCA1 ABCA13 ABCA5 ABCA9 ABCB11 ABCB4 ABCB6 ABCB7 ABCC1 ABCC10 ABCC12 ABCD3 ABCF3 ABCG1 ABLIM2 ABLIM3 ABRA ACACA ACAD10 ACADSB ACE ACKR2 ACO2 ACSBG1 ACSF2 ACSF3 ACSL3 ACSM6 ACTL6B ACTL9 ACTN2 ACTN3 ACTR1A ACTR5 ACTR6 ACVR1B ACY1 ADAM20 ADAMTS1 ADAMTS12 ADAMTS15 ADAMTS17 ADAMTS19 ADAMTS20 ADAMTSL1 ADARB2 ADCY7 ADGRD1 ADGRD2 ADGRG4 ADGRG6 ADGRL3 ADGRL4 ADGRV1 ADH1C ADPRHL1 ADRB2 AFF2 AFF3 AFM AGAP1 AGFG2 AGPAT3 AGTR2 AHDC1 AHI1 AHR AHRR AIFM3 AK5 AK9 AKAP13 AKAP17A AKAP6 AKAP8 AKAP8L AKAP9 AKR1C1 ALDH1A1 ALDH3A1 ALDH3B2 ALDOA ALG2 ALKBH1 ALKBH2 ALKBH8 ALOX15 ALOX15B ALPP ALS2 AMDHD1 AMER1 AMER3 AMOT ANGPT4 ANK2 ANK3 ANKAR ANKHD1 ANKMY2 ANKRD11 ANKRD12 ANKRD18A ANKRD2 ANKRD28 ANKRD61 ANO1 ANO10 ANO3 ANO6 ANTXRL ANXA13 ANXA3 AP3B1 AP3D1 APBA2 APBB3 APC APC2 APH1A API5 APOA1 APOB APOBEC3B APOBR APOL5 AQP12A ARAP1 AREL1 ARFGAP3 ARFGEF3 ARFRP1 ARHGAP10 ARHGAP25 ARHGAP26 ARHGAP29 ARHGAP35 ARHGAP36 ARHGAP4 ARHGAP5 ARHGAP6 ARHGEF10L ARHGEF26 ARID1B ARID4A ARID4B ARID5B ARMC5 ARPC2 ARPP21 ARR3 ARRDC4 ASAP2 ASAP3 ASB13 ASB7 ASCC3 ASH1L ASMTL ASNSD1 ASPM ASTN2 ASXL2 ATAD2 ATAD2B ATAD5 ATF1 ATG14 ATG9A ATM ATN1 ATP10B ATP11B ATP13A3 ATP1A1 ATP1A2 ATP1A4 ATP1B4 ATP2B1 ATP4A ATP5MC2 ATP6V0A1 ATP6V0A4 ATP6V0D2 ATP6V1B1 ATP7A ATP8B2 ATPSCKMT ATRNL1 ATRX ATXN2 AVIL AVPR1B AXDND1 B3GALT2 B3GNT5 B4GALNT4 BACH2 BAG2 BAHCC1 BANK1 BAP1 BAX BAZ1A BAZ1B BAZ2B BBS9 BBX BCAN BCAP31 BCAR1 BCAS1 BCKDHA BCL9 BCOR BCORL1 BDP1 BHLHE41 BICC1 BID BIRC6 BMP2K BMS1 BMX BNC2 BPIFB4 BPTF BRF1 BRINP1 BRINP2 BRPF1 BRPF3 BRS3 BSDC1 BSN BTAF1 BTBD18 BTBD19 BTBD3 BTD BTN3A3 BTNL9 BUB1B C1QTNF7 C1R C2CD3 CA14 CA9 CACHD1 CACNA1A CACNA1B CACNA1C CACNA1E CACNA1F CACNA1H CACNG7 CADPS CALB2 CALHM3 CAMK1G CAMK2D CAMKMT CAMSAP1 CAMTA1 CAP1 CAPN11 CAPN15 CAPN2 CAPN6 CARD11 CARD6 CARD8 CARF CARMIL3 CARS1 CASC3 CASK CASKIN1 CASKIN2 CASP8 CATSPER3 CATSPERG CATSPERZ CBLN2 CC2D2A CCDC120 CCDC14 CCDC144A CCDC158 CCDC17 CCDC172 CCDC178 CCDC181 CCDC50 CCDC7 CCDC74B CCDC88A CCN6 CCNB1IP1 CCND2 CCNT1 CCPG1 CCT5 CD163L1 CD1E CD200R1L CD248 CD34 CD3E CD4 CD86 CD93 CDC42BPA CDC5L CDCA7L CDH1 CDH10 CDH17 CDH9 CDHR1 CDIP1 CDK11A CDK13 CDT1 CEACAM18 CEL CELA3B CELF4 CELSR3 CENATAC CENPE CENPF CENPO CEP120 CEP131 CEP152 CEP170 CEP295 CEP41 CEP85 CEP97 CFAP119 CFAP46 CFAP61 CFAP69 CFAP70 CFAP91 CFAP97 CFP CFTR CGN CHD6 CHD7 CHD8 CHIT1 CHMP7 CHN1 CHRM3 CHRNA10 CHRND CHST15 CHST5 CKAP2L CLASP1 CLCA2 CLCA4 CLCN3 CLCNKB CLDN10 CLDN18 CLDN4 CLEC14A CLINT1 CLIP1 CLRN3 CLSTN2 CLSTN3 CLTCL1 CLU CLUH CLUL1 CLYBL CMKLR2 CMYA5 CNBD1 CNBD2 CNGA3 CNKSR2 CNMD CNN3 CNOT1 CNOT10 CNOT3 CNTN2 CNTN6 CNTNAP1 CNTNAP3 CNTRL CNTROB COA6 COBLL1 COG1 COG5 COG6 COIL COL10A1 COL14A1 COL15A1 COL18A1 COL19A1 COL1A2 COL20A1 COL22A1 COL23A1 COL24A1 COL25A1 COL3A1 COL4A2 COL4A5 COL5A1 COL5A2 COL6A3 COL6A5 COL6A6 COL9A1 COMMD7 COPA COPB1 COPB2 COPE CORO1B CORO2A CORO2B COTL1 CPS1 CPZ CR2 CRACR2A CREB3L4 CREB5 CRIP1 CRISP1 CRTAM CRTC1 CRYBG1 CRYBG3 CSAD CSF3 CSHL1 CSMD2 CSMD3 CSN3 CSNK1E CSNK2A1 CSPG4 CSPP1 CSRNP2 CSRNP3 CT47B1 CTCFL CTNNA3 CTNND2 CUBN CUL2 CUL4A CUL7 CWF19L2 CYB561D2 CYB5R1 CYFIP1 CYP11B1 CYP17A1 CYP26B1 CYP27B1 CYP2B6 CYP2S1 CYP3A4 CYP3A7 CYP4A11 CYP51A1 CYRIB CYSLTR1 CYTH3 DAP3 DCAF13 DCAF17 DCAF4L2 DCAF6 DCHS2 DCST1 DDB1 DDX11 DDX20 DDX39A DDX43 DDX50 DDX59 DEFB118 DEGS1 DENND5A DENND5B DGCR2 DGKD DGKH DGUOK DHCR24 DHRS13 DHRS2 DHX15 DHX9 DIAPH3 DICER1 DIDO1 DKC1 DLC1 DLG1 DLGAP5 DMBT1 DMC1 DMD DMXL1 DMXL2 DNAAF2 DNAAF4 DNAH10 DNAH11 DNAH14 DNAH17 DNAH2 DNAH5 DNAH6 DNAH8 DNAI1 DNAJB12 DNAJB8 DNAJC13 DNAJC28 DNMT1 DOCK1 DOCK10 DOCK11 DOCK2 DOCK9 DOK3 DONSON DPP10 DPP4 DPP8 DPY19L1 DPY19L4 DPYSL2 DRC3 DRGX DRICH1 DSCAM DSCAML1 DSP DST DTX2 DTX3 DUOX2 DUS1L DUS3L DYNC1H1 DYSF DZANK1 E2F4 E4F1 EDEM3 EEA1 EEF1AKMT2 EEF2 EFR3B EGFR EHBP1L1 EHD1 EIF2AK4 EIF2B4 EIF2D EIF3A EIF3L EIF4A2 EIF5B EIPR1 ELAPOR2 ELFN1 ELK1 ELMO1 ELMO2 ELN EMILIN1 EML2 EML5 ENDOV ENGASE ENO3 ENPEP ENPP7 ENTREP1 EP300 EP400 EPB41L1 EPB41L2 EPB41L5 EPC1 EPG5 EPHA3 EPHA4 EPHB1 EPS8 EPS8L1 EPSTI1 ERBB2 ERBB3 ERC1 ERCC4 ERCC5 ERG ERGIC3 ERICH3 ERLIN2 ESF1 ESPL1 ESPN ESRP1 ESRP2 ESRRG ETAA1 ETV6 EVPL EXO1 EXOC1 EXOC6 EYS F10 F5 FADS2 FAF2 FAM114A2 FAM120A FAM13C FAM161B FAM162A FAM171B FAM193B FAM219A FAM222B FAM227A FAM47A FAM9A FANCA FANCB FANCD2 FANCM FARP2 FAT1 FAT2 FAT3 FBF1 FBN1 FBN2 FBXL13 FBXL18 FBXL6 FBXO11 FBXO7 FCGBP FCGR1A FCGRT FCHSD2 FCRL2 FCRL5 FEM1C FER FER1L6 FERD3L FES FFAR4 FGD5 FGF6 FGF8 FGG FH FHIP1A FHOD3 FILIP1L FKBP15 FLAD1 FLG FLNB FLNC FMNL1 FMNL3 FMO3 FMO4 FN1 FN3KRP FNBP1L FNDC1 FNDC3B FOCAD FOXM1 FOXRED1 FRAS1 FREM1 FREM2 FRG1 FRMD3 FRMPD2 FRYL FSD1L FSHR FSIP1 FSIP2 FSTL4 FSTL5 FTSJ3 FXYD3 FZD3 G3BP1 G3BP2 GAA GABBR2 GABRA2 GALNT5 GALNT8 GALNTL6 GAREM1 GART GAS2L3 GBGT1 GCC2 GCGR GCN1 GDPD1 GDPD4 GGA1 GHRHR GJA5 GJD2 GK2 GLDC GLMP GLS GLYR1 GMNN GNPAT GOLGA1 GOLGA3 GOLGA4 GOLGA6L1 GOLGA6L2 GOLGA6L6 GOLGA8G GOLGB1 GOLIM4 GON4L GPATCH4 GPC3 GPC5 GPHN GPI GPR153 GPR161 GPR162 GPR179 GPR22 GPR34 GPR55 GPR75 GPRIN2 GPS2 GREB1 GREB1L GRHPR GRIA3 GRIK1 GRIN1 GRIN2A GRIN2B GRIN2D GRIN3A GRK1 GRK6 GRM5 GRPEL2 GSE1 GSPT2 GTF3C1 GTF3C2 GTSE1 GUCY2C GUCY2D H2AC1 H3-3B H3C13 H3C2 H6PD HAUS5 HBA2 HBP1 HCAR2 HCFC1 HCFC2 HDAC6 HDAC7 HDGFL3 HDLBP HDX HEATR1 HECTD1 HECTD4 HECW1 HELB HELQ HERC1 HERC2 HERC6 HEXA HHATL HIP1 HIVEP2 HLA-DRB1 HLCS HLTF HMBS HMCN1 HMGCR HMGCS1 HNRNPC HNRNPU HNRNPUL1 HOOK3 HORMAD1 HOXA5 HOXB13 HOXD13 HOXD3 HOXD8 HPGDS HRNR HS3ST5 HS6ST2 HSD3B2 HSP90B1 HSPA12A HSPA14 HSPA8 HSPG2 HTR5A HTRA1 HTT HUWE1 HYDIN IARS1 IARS2 ICE1 IFI16 IFI44 IFNA13 IFNG IFNLR1 IGDCC3 IGDCC4 IGSF5 IKBKE IL17RD IL1RAPL1 IL1RN IL22RA2 IL27RA IL4R IL5RA IL6R ILF2 IMPA2 IMPG2 INCENP INO80D INPPL1 INSR INTS11 INTS2 INTS6L INTS8 IP6K1 IQGAP1 IQGAP3 IRAG1 IRF3 IRX4 ITGA10 ITGAM ITGAV ITGAX ITGB2 ITGB3BP ITGB4 ITGB6 ITGB8 ITIH4 ITLN2 ITPKC ITPR2 ITPR3 ITPRID1 ITSN1 ITSN2 IVD IWS1 JAK2 JMJD1C JMJD6 JUN KALRN KANSL1 KASH5 KAT2A KAT6A KAT6B KAT8 KATNAL1 KATNBL1 KATNIP KBTBD12 KBTBD4 KCNA1 KCNA5 KCND1 KCNH3 KCNJ11 KCNJ2 KCNQ2 KCNQ3 KCNT1 KCNT2 KCNU1 KCNV1 KCTD19 KDM4A KDM4E KDM5B KDM5C KDM6A KHDC4 KHSRP KIAA1191 KIAA1210 KIAA1549L KIAA1586 KIAA1755 KIAA2013 KIDINS220 KIF15 KIF16B KIF17 KIF1B KIF20B KIF21A KIF23 KIF24 KIF26B KIF27 KIF2A KIR3DL2 KIRREL2 KLHDC3 KLHL23 KLHL31 KLK15 KMT2B KMT2C KMT2D KMT2E KMT5B KNG1 KNL1 KNSTRN KPNA2 KPNB1 KRAS KRI1 KRT17 KRT25 KRT75 KRTAP10-9 KRTAP4-6 KRTAP4-8 KRTAP5-1 KRTAP9-1 L1CAM LAMA2 LAMB1 LAMB4 LAMC2 LARGE1 LARP7 LARS1 LCA5 LCT LENEP LENG1 LETM2 LGALS12 LGALS14 LGSN LIG1 LILRB5 LIMCH1 LIMK2 LINGO1 LIPA LMCD1 LMTK2 LPCAT4 LRCH3 LRIG3 LRP1 LRP1B LRP2 LRP8 LRRC15 LRRC32 LRRC4 LRRC43 LRRC8E LRRCC1 LRRK2 LRSAM1 LRTM3 LSM14B LUZP1 LYST LZTS1 MACC1 MACF1 MACO1 MAGEA11 MAGEA8 MAGEB1 MAGEB10 MAGEB3 MAGEB6 MAGIX MALRD1 MAML2 MAML3 MAMLD1 MAN1B1 MAN2A1 MAN2A2 MANSC1 MAP1A MAP2K1 MAP3K1 MAP3K11 MAP3K12 MAP3K13 MAP3K20 MAPK4 MAPKAP1 MAPKBP1 MAST1 MAST2 MBNL3 MBOAT7 MBP MBTPS1 MBTPS2 MCAT MCHR2 MCM6 MCOLN2 MDGA1 MDGA2 MED12 MED13 MEF2A MEGF8 MEIOC MEOX2 METAP1D METTL25 MFRP MGAT5B MIA3 MICALL2 MID2 MIDEAS MIER2 MINPP1 MKS1 MLF1 MLPH MLXIP MLYCD MMEL1 MMP15 MMP17 MMP24 MMRN1 MMRN2 MN1 MNX1 MOAP1 MON1B MORC1 MORC2 MORN1 MPG MPHOSPH9 MPL MPPED2 MPZL1 MR1 MRC2 MRGPRX1 MRI1 MROH2B MROH5 MROH8 MROH9 MRPL28 MRPL38 MRPL45 MRPL50 MRPL55 MRPS2 MRTFA MSANTD2 MSGN1 MSH3 MSH5 MSL3 MSX1 MTA2 MTM1 MTMR8 MTR MUC1 MUC12 MUC16 MUC17 MUC2 MUC4 MUC5B MUSK MXRA5 MYBPC2 MYCBPAP MYH10 MYH13 MYH14 MYH15 MYH2 MYH3 MYH4 MYH7 MYH7B MYH9 MYLK MYO10 MYO15A MYO16 MYO18A MYO18B MYO19 MYO1A MYO1B MYO1H MYO3B MYO5B MYO9A MYO9B MYOF MYOZ1 MYSM1 MYT1 MYT1L MYZAP NAA25 NAA35 NACAD NALCN NALF1 NAMPT NBAS NBEAL2 NBPF10 NBPF9 NCF2 NCKAP1 NCKAP5L NCOA7 NDNF NDST3 NDUFS2 NEB NEDD9 NEK1 NEK10 NEK11 NEK9 NELL1 NES NEURL2 NF1 NFASC NFIB NFKBIA NGLY1 NHLRC2 NHSL2 NID1 NID2 NINL NIPBL NIT2 NKAIN2 NLGN1 NLGN3 NLRP11 NLRP5 NLRP7 NMT1 NOC3L NOL4L NOMO1 NOP2 NOP58 NOTCH3 NOTCH4 NOVA2 NPAP1 NPAS2 NPAS3 NPAT NPDC1 NPHP1 NPL NPR3 NR1H2 NR1H4 NR5A2 NRBP1 NRDC NRDE2 NRP2 NRXN2 NRXN3 NSD2 NSUN6 NSUN7 NT5C1B NTHL1 NTN3 NTNG2 NTRK3 NUDCD1 NUDT13 NUMA1 NUP155 NUP210L NUP54 NUP62 NUSAP1 NUTM2F NVL NWD1 OASL OBSCN OCRL ODF2 OFD1 OGDHL OGFOD1 OLFML2B OLR1 OPA1 OPN1SW OPRD1 OPRL1 OR10A7 OR13C9 OR14C36 OR1S2 OR2F1 OR2L13 OR2T1 OR2T35 OR4A15 OR4C6 OR4D11 OR4S2 OR51A7 OR51B5 OR52J3 OR52K2 OR52N2 OR5C1 OR5D18 OR5H1 OR5H6 OR5I1 OR5M3 OR6C75 OR6C76 OR6K2 OR6K3 OR7A17 OR7D2 OR8H1 OR8H2 OR8K1 ORC1 ORC2 OS9 OSMR OTOG OTOGL OTUD7B OVCH1 P2RX5 P2RY1 P4HB PABIR2 PABPC3 PABPN1L PACS1 PAGR1 PALB2 PALM2AKAP2 PALMD PAMR1 PAPPA PAPPA2 PAQR3 PARP1 PARP15 PATE4 PC PCCB PCDH1 PCDH10 PCDH11X PCDH15 PCDH19 PCDH20 PCDHA10 PCDHA13 PCDHA2 PCDHA8 PCDHA9 PCDHAC1 PCDHB12 PCDHB14 PCDHB16 PCDHB2 PCDHB7 PCDHGA11 PCDHGA4 PCDHGB1 PCDHGB4 PCDHGC4 PCF11 PCK2 PCLO PCMTD2 PCNT PCSK7 PCYT2 PDCD6 PDE10A PDE4D PDE4DIP PDE5A PDILT PDZD4 PDZD7 PDZRN3 PEAK1 PEG3 PER1 PEX1 PEX5L PFKM PFKP PGA5 PGM1 PHACTR1 PHF20L1 PHF21B PHIP PHLPP2 PHTF1 PHYH PHYKPL PI4K2A PI4KA PIAS1 PIEZO1 PIEZO2 PIGA PIGO PIGT PIK3C2G PIK3CA PIK3R6 PIM3 PINK1 PIP5K1A PIWIL1 PIWIL2 PKD1L2 PKD2 PKDREJ PKHD1 PKHD1L1 PKN2 PLCB1 PLCB4 PLCG2 PLCL1 PLCXD3 PLD5 PLEC PLEKHA6 PLEKHA8 PLEKHG1 PLEKHG3 PLEKHG4B PLEKHG7 PLEKHH1 PLIN4 PLPPR4 PLS1 PLS3 PLXNA3 PLXNB2 PLXNC1 PM20D1 PMEL PNMA5 PNPLA6 POGZ POLK POLN POLQ POLR2B POLR3A POMGNT1 POMT1 POSTN POTEC POTEF POTEG POU3F4 PPA1 PPAN PPFIBP1 PPFIBP2 PPHLN1 PPIP5K2 PPM1F PPM1J PPP1R15A PPP2R1A PPP2R3A PPP2R3C PPY PRAM1 PRAME PRAMEF2 PRAMEF4 PRB2 PRB3 PRDM10 PRDM5 PRDX5 PRELP PREP PREX1 PRKCA PRKD1 PRKG1 PRLHR PRMT5 PRMT9 PRPF6 PRPF8 PRR14L PRR23B PRRC2B PRRC2C PRSS36 PRTG PRUNE2 PRX PSG6 PSMB5 PSMC3 PSMC5 PSME4 PSPC1 PSTPIP2 PTCHD1 PTEN PTGDS PTGER2 PTGS1 PTK2 PTK2B PTPDC1 PTPN12 PTPN21 PTPRB PTPRE PTPRH PTPRJ PTPRN2 PTPRU PUM1 PUM2 PVR PXDNL QSER1 QSOX1 QTRT2 R3HDML RAB11A RAB40C RABGGTB RAD54L2 RAD9B RAI1 RALGAPA2 RALGAPB RAPGEF1 RAPGEF6 RASAL2 RASAL3 RASGEF1A RASGRP4 RASIP1 RASSF5 RB1 RBBP6 RBM10 RBM14 RBM19 RBM27 RBM44 RBMX RBP3 RCBTB1 RCC1 RCN1 RECQL5 RERE RESF1 RET REV1 REV3L RFC1 RFPL2 RFPL3 RFWD3 RFX1 RFX3 RFX4 RFXANK RGS1 RGSL1 RHBG RHOXF1 RIC8A RICTOR RIMBP2 RIN3 RIPK2 RIPOR3 RNASE11 RND3 RNF113A RNF126 RNF13 RNF146 RNF19A RNF207 RNF213 RNF214 RNF217 RNF38 RNF40 RNF43 RNF6 RNFT1 ROR1 RP1L1 RPL13A RPS27L RPS6KA5 RPS6KC1 RPTN RPTOR RRAGD RRN3 RSPH10B RSPH6A RTEL1 RTL1 RTL9 RTN4 RTTN RUSC1 RUSC2 RXRG RYR1 RYR3 SACK1F SACS SAE1 SAG SAGE1 SAMHD1 SARM1 SATB1 SBF1 SBNO2 SCAF4 SCAF8 SCAND3 SCAPER SCARA3 SCARA5 SCG3 SCN2A SCN5A SCN8A SCNN1A SCNN1B SCRIB SCRN2 SCYL3 SDC3 SDC4 SDCCAG8 SDK2 SEC14L1 SEC23A SEC23B SEC31A SELE SEMA4D SENP1 SENP6 SERPINA7 SERPINE1 SERPINI1 SETBP1 SETD1A SETD3 SEZ6L SF1 SF3A1 SF3B4 SFSWAP SFTPB SGK1 SGSM1 SH2D3A SHANK2 SHC1 SHC2 SHPRH SHROOM2 SHROOM4 SI SIGLEC6 SIGLEC7 SIN3A SIPA1L2 SIRAL1 SIRPG SKIC2 SKIC3 SKIDA1 SLAMF6 SLC10A1 SLC12A2 SLC12A5 SLC12A6 SLC13A5 SLC15A2 SLC15A5 SLC16A10 SLC18A3 SLC1A3 SLC1A6 SLC1A7 SLC20A2 SLC22A11 SLC22A16 SLC22A7 SLC23A2 SLC24A1 SLC25A10 SLC25A13 SLC2A10 SLC33A2 SLC35B2 SLC35F1 SLC36A2 SLC37A2 SLC38A1 SLC38A10 SLC38A4 SLC39A1 SLC3A2 SLC44A1 SLC45A4 SLC4A1 SLC4A10 SLC4A2 SLC4A3 SLC4A8 SLC6A17 SLC6A18 SLC7A7 SLC8A1 SLC8A2 SLC9A4 SLC9A8 SLCO5A1 SLFN13 SLIT3 SLITRK1 SLU7 SMAD9 SMARCA1 SMARCA2 SMARCA4 SMARCAD1 SMARCC2 SMC5 SMC6 SMG1 SMPDL3A SMTN SNAPC1 SNAPC4 SNCAIP SNRNP48 SNX17 SNX32 SNX7 SON SORCS1 SORCS3 SORL1 SOX10 SOX13 SP100 SPART SPATA31A1 SPATA31F1 SPG7 SPHKAP SPI1 SPIDR SPINK2 SPOCD1 SPOCK2 SPTA1 SPTB SPTBN2 SRCAP SRFBP1 SRPK2 SRPRA SRSF11 SSBP4 SSC5D SSH3 SSNA1 SSUH2 SSX2IP ST3GAL4 ST6GALNAC3 STAB1 STAG3 STAT2 STK11IP STK25 STK32A STK33 STKLD1 STRIP1 STUB1 STX2 STX4 STX6 STXBP1 SUGCT SULT1A2 SULT1C3 SUPT6H SUSD2 SUSD4 SVIL SYBU SYCP2 SYNE1 SYNE2 SYNE3 SYNJ2 SYT11 SYT6 SYT9 SYTL2 TAAR2 TACC2 TACC3 TACR2 TAF1A TAF1L TAF5L TAF7L TANC1 TANGO6 TAOK2 TARBP1 TARBP2 TAS2R31 TAS2R38 TAS2R43 TASOR TAT TAX1BP1 TBC1D13 TBC1D22B TBC1D2B TBC1D31 TBC1D4 TBC1D8 TBCD TBCE TBCK TBL3 TBX15 TBX3 TCEANC TCF20 TCF7L2 TCHH TCP11L2 TCTN1 TDRD6 TDRD9 TEAD1 TEC TECPR1 TECPR2 TELO2 TENM2 TENM4 TEP1 TERB1 TERF2IP TERT TESC TET2 TEX11 TEX14 TFAP4 TFDP3 TFE3 TFR2 TGM3 TGM5 TGM7 THADA THAP10 THOC5 THRAP3 THSD7A TIGD3 TIGIT TIMM8A TINAG TKFC TKTL1 TLE6 TLK2 TLN2 TLR7 TM4SF1 TMBIM4 TMC8 TMCC3 TMED2 TMED4 TMED7-TICAM2 TMEM120A TMEM131 TMEM131L TMEM132E TMEM145 TMEM165 TMEM207 TMEM247 TMEM255A TMEM68 TMEM74 TMEM94 TMPRSS11D TMTC2 TMTC4 TMX1 TMX3 TNFAIP6 TNIK TNK1 TNKS2 TNPO3 TNRC6A TNRC6B TNRC6C TOGARAM1 TOGARAM2 TOMM40L TOP2B TOPAZ1 TOPBP1 TP53 TP53BP2 TPH1 TPH2 TPM1 TPM3 TPO TPR TPRKB TPST2 TRA2B TRAF3 TRAF4 TRAPPC10 TRAPPC11 TRAT1 TRDN TRIM23 TRIM27 TRIM3 TRIM36 TRIM46 TRIM55 TRIM6-TRIM34 TRIM67 TRIM72 TRIM73 TRIO TRIP13 TRIT1 TRMT112 TRNAU1AP TROAP TRPC1 TRPC4AP TRPC5 TRPC6 TRPC7 TRPM1 TRPM5 TRPM6 TRPM7 TRPV2 TSEN2 TSKS TSLIG3C TSNARE1 TSPAN11 TSPAN6 TSPEAR TSPOAP1 TSPYL2 TSPYL4 TSR1 TTBK1 TTC17 TTC28 TTC3 TTC31 TTC38 TTC39A TTC4 TTC7B TTI2 TTN TUBAL3 TUBD1 TUBGCP3 TUBGCP6 TUT4 TWNK TXNDC16 TXNDC8 TXNL1 TYRO3 TYRP1 U2SURP UACA UBA6 UBAP2 UBASH3A UBC UBE2O UBE3C UBE3D UBR1 UBR2 UBR3 UBR4 UBR5 UBTF UBXN2A UCK2 UGP2 UGT1A9 UGT2B7 ULK2 UNC5D UNC93A UNK UPP1 USH2A USP1 USP10 USP20 USP32 USP34 USP35 USP36 USP43 USP45 USP8 USP9X UTP25 UTRN UVRAG VANGL2 VAPA VASH2 VASN VCAN VCPIP1 VEZF1 VPS11 VPS13A VPS13D VPS33A VPS53 VRTN VWA7 WASF1 WASF2 WASHC4 WDPCP WDR17 WDR31 WDR35 WDR38 WDR44 WDR5 WDR54 WDR6 WDR72 WDR81 WHAMM WIPF1 WIZ WLS WNK1 WSCD1 WSCD2 WWC3 XCL1 XIRP1 XIRP2 XPO1 XPO4 XPO6 XPOT YAE1 YLPM1 YTHDF1 ZAR1L ZBBX ZBED11 ZBTB1 ZBTB37 ZBTB38 ZBTB40 ZBTB41 ZC3H13 ZC3H7A ZC3H7B ZC3HAV1 ZC3HC1 ZCCHC2 ZCCHC8 ZDBF2 ZEB1 ZFHX3 ZFP14 ZFP30 ZFP69B ZFP82 ZFR ZGRF1 ZIK1 ZMYM3 ZMYM4 ZNF100 ZNF106 ZNF142 ZNF16 ZNF160 ZNF175 ZNF185 ZNF189 ZNF208 ZNF212 ZNF236 ZNF28 ZNF292 ZNF300 ZNF318 ZNF319 ZNF329 ZNF334 ZNF34 ZNF365 ZNF394 ZNF395 ZNF407 ZNF415 ZNF438 ZNF439 ZNF441 ZNF461 ZNF469 ZNF479 ZNF484 ZNF500 ZNF518B ZNF526 ZNF536 ZNF541 ZNF546 ZNF549 ZNF551 ZNF564 ZNF583 ZNF598 ZNF607 ZNF613 ZNF618 ZNF638 ZNF644 ZNF646 ZNF648 ZNF66 ZNF669 ZNF671 ZNF676 ZNF681 ZNF687 ZNF689 ZNF71 ZNF710 ZNF716 ZNF729 ZNF730 ZNF737 ZNF75D ZNF776 ZNF780A ZNF793 ZNF800 ZNF804B ZNF816 ZNF821 ZNF841 ZNF860 ZNF862 ZNF91 ZNFX1 ZNRF4 ZPLD1 ZSCAN12 ZSWIM4
